Paper: PMC12131388
Source: Rummagene, which extracts columns of genes from supplementary tables. Genes are given as human symbols even where the study used another organism, and not in the table's order.

Column: 13048_2025_Article_1708.nxml-Table_3-Disease
Genes (11): BCL2, KRAS, PTGS2, TNF, TLR4, SRC, CASP3, ESR1, STAT1, NFKB1, PPARG

Column: 13048_2025_Article_1708.nxml-Table_4-Ligand
Genes (10): STAT1, PPARG, BCL2, TLR4, SRC, CASP3, PTGS2, KRAS, NFKB1, ESR1
